Source: Rummagene, which extracts columns of genes from supplementary tables. Genes are given as human symbols even where the study used another organism, and not in the table's order.

Genes (6): ADI1, BLTP2, MCC, MS4A7, TCEAL3, TINF2
Column: main.nxml--Feature_name
Caption: **Table B1**  Abbreviations of the official gene symbols from Table 51st rankedMX1RAB27BRGS16UACAADCIGFBP3AKAP7FCER1GANO10COL1A2THBS1GLIPR1ELL2MFSD4APPBP2PDIA5OR51D12nd rankedTLL1SIAH1ZNF382PPAPDC1BASPNCHRNA2LYZPCED1ARBP7DESI2PCAT4SYNPO3rd rankedFNDC1IFI44LTMEM138TRPM8ZNF702PPDCD1LG2HOX19CTSDMRPL17SAMD3TMSB10SUSD4MPEG1SLFN5PRSS27CRIP1ZNF613AIFM1GFM2

Genes (44): AIFM1, AKAP7, ANO10, APPBP2, ASPN, CHRNA2, COL1A2, CRIP1, CTSD, DESI2, ELL2, FCER1G, FNDC1, GFM2, GLIPR1, IFI44L, IGFBP3, LYZ, MPEG1, MRPL17, MX1, OR51D1, PCED1A, PDCD1LG2, PDIA5, PLPP5, PRSS27, RAB27B, RBP7, RGS16, SAMD3, SIAH1, SLC60A1, SLFN5, SUSD4, SYNPO, THBS1, TLL1, TMEM138, TMSB10, TRPM8, UACA, ZNF382, ZNF613
Column: main.nxml--Signature_rank

Paper: PMC9556859
